Gene lists read by software from the paper's tables and supplementary files (Rummagene). Names were converted to human gene symbols, whatever the organism studied; row order is not kept.

Genes (95): RPS6 DUSP1 FOXO3 PRKAA2 PRKAA1 MDM2 ZAP70 LCK BCL2 AKT2 CHEK2 GYS1 SIRT1 RIPK2 JUN LYN BCR ACLY MAP2K1 IRS1 CAV1 PFKFB2 GRB10 CAMKK2 GAB2 TBC1D4 ATR GAB1 HSPB1 BCL2L11 ARAF MTOR RPS6KA3 FADD CAMK2G STAT3 AKT1S1 LMNA ERBB3 RICTOR TSC2 NOS3 NFKBIA SGK3 LRP6 MEF2A ATF2 STAT5B FOXO4 GSK3A PLCG2 MAPK7 ERBB2 MAPK11 GSK3B RPS6KA1 MCL1 MYC TP53 MAP3K5 RAF1 PPP1CA CAMK2D RPS6KB1 TRAF2 MAPK3 CBL FOXO1 MAPKAPK2 BRAF RPS6KA5 PLCB3 TAB2 EIF4E STAT1 AKT1 ACACA EGFR SRC PRKAB1 CTNNB1 MAPK9 MAP2K4 CHEK1 CRKL CYLD PAK1 ATM PTK2 MAP2K7 BCAR1 MAPK8 PXN EIF4EBP1 PLCG1
Column: mmc4.xlsx-Sheet1-Target
Caption: Table S3Table of 179 starting peptides and their providence

Genes (85): AKT1 ACACA IRS1 MTOR STAT1 PPP1CA TSC2 LYN MAP2K7 PFKFB2 ERBB3 GSK3B PRKAB1 MAPK9 RIPK2 ATF2 LRP6 TAB2 PLCG2 JUN EIF4E PXN TBC1D4 RPS6KB1 BRAF HSPB1 MAPK7 PTK2 EGFR SRC MYC MAP2K4 RPS6 NFKBIA MCL1 MAP2K1 MAPKAPK2 STAT5B RPS6KA3 ATM CAMKK2 CAMK2D GRB10 AKT1S1 PLCB3 LMNA GSK3A BCAR1 GAB1 GYS1 STAT3 MAPK3 RAF1 CTNNB1 RPS6KA5 PAK1 TP53 ATR MEF2A FOXO1 CAMK2G PLCG1 AKT2 SIRT1 MDM2 CYLD RPS6KA1 LCK ARAF BCL2 SGK3 CHEK1 PRKAA1 MAPK8 RICTOR CAV1 ERBB2 GAB2 NOS3 FOXO3 BCR ACLY ZAP70 FOXO4 CHEK2
Column: mmc3.xlsx-MS2_by_peptide_Figure_4-Protein
Caption: Table S2Quantitative data for Figures 3, 4, 5, and 7

Paper: PMC10561125
